Paper: PMC6149188
Gene lists read by software from the paper's tables and supplementary files (Rummagene). Names were converted to human gene symbols, whatever the organism studied; row order is not kept.

Column: main.nxml--Protein_ID
Caption: system and osteogenesis, as well as the Wnt signaling pathway (Table 1, Table 2, **Table 3**)  Abbreviated list of ion homeostasis proteins induced in hMSCs by endotoxinCodeAT1B3DPP6GP143KCAB3KCNA7KCNC2NALCNSCLT1SCN1ASCN2ASCN3ASCN3BSCN4ASCN5ASCN8ASCN9ASCNAASCNBASCNNGSL9A4UNC79WEE2AT2C1MX1RYR3S39ADWNK3ACOCAT2B1AT2B3AT2B4CACB3DYSFTRPC1TRPM5CA2D2CAC1DSCN2B
Genes (22): DPP6, DYSF, KCNA7, KCNC2, MX1, NALCN, RYR3, SCLT1, SCN1A, SCN2A, SCN2B, SCN3A, SCN3B, SCN4A, SCN5A, SCN8A, SCN9A, TRPC1, TRPM5, UNC79, WEE2, WNK3
